Source: Rummagene, which extracts columns of genes from supplementary tables. Genes are given as human symbols even where the study used another organism, and not in the table's order.

Genes (78): ACTN2 ADCYAP1R1 ADORA1 AGTR1 AREG ATP2B3 C1R CDH15 CDH2 CHRNA1 CHRNA5 CHRNB1 CHRNG CLDN6 CNTFR COL11A1 COL11A2 COL1A1 CXCL14 CXCR4 CYFIP2 DAB2 DKK1 DTX4 DUSP10 EDN1 FGF11 FGF13 FGF7 FGFR2 FLNC FLT1 FN1 FZD4 FZD6 GPR156 GRIA4 GRIN3A HBEGF HTR1B IL18 IL1RAP INHBA IQGAP2 ITGA2 ITGA2B ITGA9 ITGB6 JAG2 LAMA2 LEPR MEF2C MET MYL11 MYL2 NFATC2 NOTCH3 NRCAM PDGFA PDGFC PDGFD PDGFRA PECAM1 PTGIR RYR1 SH3GL3 SSX2IP THRB TNC TNFRSF8 TNXB TRIM54 TSPO TUBA4A TUBB2B TUBB6 VCAM1 WNT5B
Column: srep44133-s5.xls-Sheet1-Unnamed_2
Caption: Supplementary Table s6

Genes (408): ABHD4 ABLIM3 ABTB3 ACTA2 ACTC1 ACTN2 ADAM19 ADAMTS14 ADAMTS8 ADCYAP1R1 ADGRG6 ADM ADORA1 AGTR1 AHCYL2 AIG1 AK1 AKR1B1 ALDH1A1 ALPK2 ANK3 ANKRD1 ANO4 ANO5 AREG ARHGAP24 ARK2C ARL4A ATP2A3 ATP2B3 BBS5 BCAR3 BCAS1 BCKDHB C1QTNF3 C1R C2 CADM4 CAMK1D CAP2 CASTOR2 CAVIN2 CCDC141 CCN1 CD82 CD83 CDC42EP2 CDH15 CDH2 CDH6 CDK3 CEBPA CELF2 CELSR1 CHDH CHRNA1 CHRNA5 CHRNB1 CHRNG CHST8 CLCN5 CLDN6 CLIC2 CNN1 CNTFR COL11A1 COL11A2 COL1A1 COL2A1 COL8A1 COL8A2 CORO2A CPXM1 CRYAB CSRP1 CTTNBP2 CXCL14 CXCR4 CYFIP2 CYGB CYTIP DAB2 DACT3 DBNDD1 DDR1 DES DGKA DKK1 DMD DMPK DOCK8 DPYSL2 DTX4 DUSP10 EBF2 ECEL1 ECM2 EDN1 EFNB2 EFS ENC1 ENO3 ENTPD1 EPDR1 EYA2 FAM111A FAM131C FAM149A FAM174B FAM43A FGD5 FGF11 FGF13 FGF7 FGFR2 FHIP1A FHOD3 FIBIN FLNC FLRT3 FLT1 FN1 FSCB FSCN1 FXYD6 FZD4 FZD6 GATM GCK GFPT2 GPC3 GPR156 GPR39 GPR68 GPRC5C GPRIN3 GRIA4 GRIN3A HAND2 HAPLN3 HBEGF HDAC5 HECW2 HES6 HEY1 HEYL HID1 HOGA1 HOMER1 HRC HS6ST2 HSPA12B HSPB8 HTR1B HUNK IGF2 IGFBP2 IGFBP5 IGFN1 IGSF1 IL16 IL17RD IL18 IL1RAP ILDR1 INHBA INKA2 INPP4B INSYN2A IQGAP2 ITGA2 ITGA2B ITGA9 ITGB6 JAG2 KANK4 KCNJ8 KCNN2 KCNN3 KCTD12 KIAA1671 KIF21A KLF14 KLF5 KLHL25 KLHL30 KLHL40 KSR1 KY LAMA2 LASP1 LEPR LINGO4 LMTK1 LRFN2 LRRC15 LRRC8B LRRN1 LSAMP LTA4H LYPD1 LZTS1 LZTS2 MAB21L1 MAMSTR MB21D2 MCAM MEDAG MEF2C MEGF10 MELTF MEOX2 MET MFAP2 MFSD2A MICAL2 MID1 MMP15 MSTN MTHFD2L MTSS2 MUSK MYF5 MYH11 MYL1 MYL11 MYL2 MYO18A MYO1D MYOD1 MYOG MYOM1 MYOZ2 MYZAP NBL1 NCALD NEB NES NEXN NFATC2 NHERF1 NINL NNAT NOTCH3 NRCAM NTM NUDT14 OBSL1 OGN OLFML2B PALMD PCDH17 PCDH7 PCYT1B PDGFA PDGFC PDGFD PDLIM3 PECAM1 PGAM2 PGM5 PHACTR1 PI15 PITX2 PITX3 PKNOX2 PKP2 PLA2G3 PMEPA1 POPDC1 POPDC3 PPARG PPFIA4 PPIP5K1 PPP1R3C PRSS35 PRUNE2 PRXL2B PTGIR PTHLH PTPRE PTPRK PTX3 RAB3IP RAP1GAP2 RAPSN RASA1 RBM20 RBM24 REEP1 RHBDL3 RHOB RIPK4 RIPOR3 RLN2 RND2 RRAD RYR1 SACK1G SAMD1 SAMD14 SBK1 SCG5 SCML2 SCN1B SCN4A SCN5A SCUBE1 SCUBE2 SEMA3B SEMA3G SEMA6A SEMA6B SEMA6C SERINC2 SERPING1 SGCA SGCD SGCG SGMS2 SH3GL3 SHPK SHROOM3 SIX1 SIX2 SLC22A23 SLC37A2 SLC43A2 SLC7A10 SLCO2A1 SLIT2 SLIT3 SMPDL3B SMYD1 SNED1 SOD3 SORBS2 SOX11 SPHKAP SPSB4 SRPK3 SSX2IP ST3GAL5 STAC2 STK17B STK26 STOX2 STRIP2 STX11 SYCP2 SYNPO2 SYNPO2L SYTL2 TAGLN TBX2 TENM1 TENM3 TENT5C TGFBI TGFBR3 TGM5 THRB TIMP2 TM7SF2 TMEM132A TMEM144 TMEM151B TMEM200A TMEM35A TMEM47 TMPRSS11F TNC TNFRSF8 TNNT1 TNXB TOX TP53INP2 TPD52 TPM1 TPPP3 TRIM54 TRIM55 TRIM63 TRIM72 TRPC6 TSHZ2 TSPAN7 TSPAN9 TSPO TTLL7 TUBA4A TUBB2B TUBB6 TUFT1 UGCG UNC45B VASH2 VCAM1 WIPF3 WNT5B XIRP1 XIRP2 XPNPEP2 ZBTB18 ZDHHC14 ZNF423 ZNF608 ZNF791
Column: srep44133-s2.xls-Sheet1-Unnamed_1
Caption: Supplementary Table s3

Paper: PMC5343460
